Gene lists read by software from the paper's tables and supplementary files (Rummagene). Names were converted to human gene symbols, whatever the organism studied; row order is not kept.

Genes (142): S100P TIGIT VMP1 GDF15 CD4 HSPB1 EIF3G FOXP3 RGS19 PDGFD RPL4 IFNG SWAP70 CKB SNRPE PDK4 CD3E RNASEH2B ARG1 SAP18 CD79B HMGB1 HLA-C DELE1 ADNP FNBP1 CCL21 ANAPC11 ZCCHC7 PHPT1 ATP6V1F MT2A CR2 EIF3I IGFBP7 IL10 TMEM134 TAGLN2 SERP1 ZAP70 IFT57 SUCLG2 GYPC GZMA PSMB3 CXCL13 PSMG2 CARD11 NDUFB2 CD37 WIPF1 HSPA1A PRF1 CCT6A CD8A NDUFAB1 S100A9 ZFP36L1 MED30 FKBP5 FKBP8 EGR1 MGAT1 TAP1 RPS16 CD81 RACK1 CHIA CXCL10 PABPC1 S100A8 HAVCR2 TGFB1 COX7C ELOB PSTPIP1 PSMD8 TAP2 CD74 CD79A NBEAL1 B2M TAGAP CUTA SRGN STOML2 PDGFRA ECI2 PPP2R1A CCR7 CTNNBL1 PGA3 PARP8 SEMA4D CAPN7 CD3G RPL15 CD3D TMSB4X HLA-A KAT6A NT5E CXCL9 HLA-DQA1 HLA-DMB WNT5A LAG3 REST TNFSF10 IKZF1 ATP5F1D FYTTD1 LAPTM5 ARLN FCN1 PTMA STMP1 MGAT5 CXCL11 GZMB CD19 KLHL24 COX6B1 PGA5 POSTN MS4A1 CORO1A LTB POLE4 RHOF MECOM CCL19 MRPL57 RPS24 SMDT1 MT1G PIM3 OST4 PARP14 HLA-B IMPDH2 ENTPD1
Column: jitc-14-10-s001.xlsx-Gene_membership-Gene_symbol

Paper: PMC13684202
